Paper: PMC8241073 (part 2 of 3)
Source: Rummagene, which extracts columns of genes from supplementary tables. Genes are given as human symbols even where the study used another organism, and not in the table's order.

Column: ppat.1009665.s008.xlsx-每个群高表达基因-GLU13
Caption: as well as the top five expressed genes in each group (Fig 2B and **S2 Table**)  Potential subtype-specific marker genes for each of the 35 clusters.(XLSX)  Click here for additional data file
Genes (201): SDK1, DYSF, KCND3, DOK6, PTPRO, PPP3CC, ZNF609, USP6NL, PROX1, SLC24A2, ARHGEF17, MTUS2, CCSER2, SEZ6, RIMS3, CDK17, NPDC1, MAP4, GRIA1, ATP2B1, SCG2, BAIAP3, NELL1, PC, GRB2, STRBP, CELSR3, HIPK1, STX1A, WHRN, GNAO1, SLC5A7, PCDHA8, PCF11, KLHL5, FSTL5, POU2F2, PRICKLE1, RYR1, PDE4D, DGKB, DPP6, GALNT18, LNX1, OLFM1, RASGRP2, ACSL6, CALN1, RGS3, PRKG1, NGFR, USP43, DSCAM, SUGCT, RBMS3, UNC13A, ARHGAP20, GRK5, FLOT2, GRIN1, CTNNAL1, ARID1B, NSG2, PTPRN2, ANKRD13B, GRK3, EPS8, FURIN, KLC4, ERC2, AKAP9, KCNH7, GALNT14, AOPEP, RAB6B, CADPS2, KCNN3, ADCYAP1, ARHGAP21, SLC1A3, CDH4, NRCAM, NRP2, SULF2, RIMS1, TAFA2, RNF38, DGKI, PDE9A, ADCY8, CYRIA, NWD2, BEGAIN, ARL9, ACAP3, NTNG1, GPC3, KNDC1, KCNH8, CNTNAP4, NPTXR, LMAN2L, ARHGAP5, RBFOX2, FAM131B, ADGRB2, EPHA7, SOX6, DACH1, PHACTR3, MAP7D2, BCL11B, RYR3, CNNM1, KCNK2, KLHDC8B, PBX1, MSI2, MCF2L2, KCNMA1, MIA3, TJP1, PRKCA, GUCY1B1, KIF26B, CLSTN1, SCHIP1, CDH8, DNER, AUTS2, DNMT3A, DIP2A, DAG1, NECAB2, ZFHX4, CACNB4, ST7, SCN2A, TCF7L2, FAT4, NECAB1, ADCY5, ZMAT4, CACNA1E, ROBO2, PCSK2, PKN1, AK5, FAM20C, PTPRE, DLGAP1, SH3RF3, APBB2, CYTH1, KCND1, MPRIP, CACHD1, POU6F2, SYT9, B3GALT1, FAM169A, INPP5A, CPLX1, RAB26, GRIP1, CDH18, TRPM5, GABRG3, DDX5, MYO1D, ACTN1, AP3B2, CHD7, CPNE5, SLC16A3, UBTF, GRIA4, TRPM3, IQSEC1, MAST2, SIK2, NAV2, NPFFR2, BEAN1, PCLO, SORCS1, CACNA1B, GPR26, RGMB, SYN3, PLEKHA7, PDE1C, STXBP5, TRHDE, RUFY3, ANKRD26, RAPGEF6, SLC37A1, ATP2A2, RRP1, PCDH11X

Column: ppat.1009665.s008.xlsx-每个群高表达基因-GLU14
Caption: as well as the top five expressed genes in each group (Fig 2B and **S2 Table**)  Potential subtype-specific marker genes for each of the 35 clusters.(XLSX)  Click here for additional data file
Genes (173): FRMD3, SRGAP1, ZBTB20, RYR1, EN1, RBMS3, NTM, TJP1, DSCAM, KCNMA1, IPO13, NEFH, TRIM9, DLG2, BRINP3, ABLIM2, MPP3, DNMT3A, GRIA3, SSBP3, CLSTN1, ZIC2, ESRRB, PLCB4, ASTN1, ADAMTS6, UBASH3B, SLC24A2, NFIB, ADCYAP1R1, SPEN, TAF4, PCDH10, CUX2, SUMO2, EXT1, PLXND1, GABBR1, SFMBT2, GJD2, ASTN2, GABRG3, WDFY3, SH3PXD2B, NHSL2, AP3B2, FBXW7, UTRN, TLE4, FAM20C, CADPS, CHD7, DLG1, MAP1B, ARL15, UNC13C, UNC5C, ADAMTS2, CORO2B, USP53, CDH4, KIAA1549L, GRIN3B, CACNA1D, SCMH1, NELL1, RRP1, DIP2C, MEIS1, SFPQ, CLASP1, DMD, EPHB3, KCNH6, CHD5, FAT1, PLXNA1, ADAM23, CDH10, PDE5A, TACR1, PCBP3, DSCAML1, SEMA4F, SPTBN4, GRIK3, CACNB2, CNTNAP4, TRPC7, SRCIN1, TANC2, MAST1, CACNA1B, GRK5, XPO1, DOC2B, POU2F2, FSTL4, MAGI3, CAMK2B, NDRG3, BTG1, CELSR3, PTPN4, ATP5PF, ADARB1, KCNH1, PRKCA, ASH1L, ADCYAP1, TNRC18, LRP1B, GABRB2, VDAC1, CAMK2G, HERC1, SPON1, TUBA1B, DST, CHSY1, LRRN3, NDST1, NTNG1, RASGRF1, ACVR2B, DOK6, HCN4, PROX1, FAM131B, NEBL, MACF1, PALLD, DPP10, PICALM, MGAT5B, FURIN, SRGAP3, PKNOX2, KLC4, EPHA4, DIP2A, GPC3, R3HDM1, STMN4, B3GLCT, SHANK2, ZMIZ1, OPCML, ZMAT4, TLN2, ATAD2B, ADCY2, ZNF536, DCLK1, NSF, POU6F2, PCDH17, BAZ2B, EPHA7, GRB2, ELMO1, KANK4, PPFIA4, ZNF618, SULT4A1, TCF20, DBN1, SCG2, GRIA4, DGKB, TAFA2, USP54, UBTF

Column: ppat.1009665.s008.xlsx-每个群高表达基因-GLU15
Caption: as well as the top five expressed genes in each group (Fig 2B and **S2 Table**)  Potential subtype-specific marker genes for each of the 35 clusters.(XLSX)  Click here for additional data file
Genes (198): MCF2L2, OPRL1, GRIK2, SEMA3G, PDZD2, TMTC2, PLCH1, TFAP2A, GRM5, RAP1GAP2, SYT14, GRIA4, ANKRD28, MAGI1, NCKAP5, GRIN1, GABRP, CACNA1G, ARHGAP12, MCTP1, EEIG2, ARHGEF12, CAMK2G, TAOK3, EPHA3, ANKRD13B, ARHGAP5, ZEB2, PPP1R9A, DIP2C, MTA1, NEGR1, NTRK3, PTBP3, BMP1, RBMS3, MTSS2, MID2, STRBP, VIPR2, GABRA5, CHN1, KCNQ2, FAM13B, PIK3C2A, SMAP2, BICD1, SYNE1, NCAM1, PDE2A, VLDLR, SHANK2, EPB41L2, FAM20C, LINGO3, TSHZ2, CARMIL1, SCAMP1, PPP1R14B, ANKRD10, FCHSD2, LINGO1, B3GAT1, GAS7, CHD9, DENND4C, ST6GALNAC5, CAMKV, DAG1, GNA11, SPEN, PRKCG, FRY, PCDHGC5, NOS1AP, PPP3CA, SULF2, B3GALT1, ACAP2, TANC1, LCORL, GABRA2, TRPM3, GRIA1, EHBP1, OLFM1, UNC79, PTPRE, DGKI, MAN1C1, SEMA4F, PEDS1, CRY1, CTBP2, SRPK2, CPNE8, SPECC1, JPH1, PTK2, ASH1L, PDE10A, CAMKK1, OGT, BCL11A, UTRN, SSBP2, CDKL5, FAM184B, NCOA3, GABRG3, AGAP1, MPPED1, GJC1, SLCO5A1, NHS, AGRN, UBC, GRID1, DAB2IP, CTTNBP2, GRB2, KCNAB1, SNX16, PDE7B, SLC8A1, TFAP2B, TACC1, LRRC7, HDAC4, LRRTM1, PHACTR3, FAM222A, PACS1, PPFIA1, EBF1, PLPPR4, HIP1R, MARK3, PCDHGA2, BCAR3, GABBR1, PLPPR5, CDH4, GRIA2, HOMER3, CTNND2, SEMA6A, STAC, KCNJ3, EDIL3, CDH6, NAV1, EPHA5, SRGAP3, IL1RAPL1, FGF11, STEAP2, HS3ST1, GAS2L1, RAVER2, NGFR, PLEKHA5, ARHGAP20, EHBP1L1, SLC6A1, ELMO1, GPRIN3, DAB1, NFIX, CERS1, PRKG1, ARHGAP44, TSNARE1, RBFOX2, STK32C, ZNF827, RAB32, UBTF, GALNT18, PPFIA4, PTPRG, SH3RF3, ANKS1A, DSCAML1, TTC28, PCDH10, CDH8, NECTIN1, PLCH2, PCSK5, AUTS2, PICALM, BEGAIN, TRIM9, PCBP4, ADCY2, CD82, MARCKSL1

Column: ppat.1009665.s008.xlsx-每个群高表达基因-GABA1
Caption: as well as the top five expressed genes in each group (Fig 2B and **S2 Table**)  Potential subtype-specific marker genes for each of the 35 clusters.(XLSX)  Click here for additional data file
Genes (172): ADGRL2, SRGAP3, PTPRO, FAM131B, ZFPM2, SMARCA4, CDH10, MID2, CDK17, SLC6A1, NPY2R, ADK, GRIA4, EPHA3, DAG1, MGAT5B, GRIP1, DHRSX, TNC, FGF11, FAM184A, ZMAT4, INPP4B, IQSEC1, ZFHX3, CTNND2, PCDH9, IGSF9B, LINGO1, THSD7B, NCAM2, BRINP3, LINGO3, ALK, SRCIN1, FSTL5, AFF2, ARRB1, SLC37A1, LNX1, FGF12, GRIA1, MAGI3, NRIP2, RBFOX3, DOC2B, CACNA2D3, SH3BP5, CDH4, PLEKHA5, MICU3, STEAP2, FAM20C, PCDH7, MSI2, DPP10, RNF31, CSMD3, NTM, GAD2, GABRA1, SYT1, CNTNAP4, ADGRA3, NXPH1, HCN4, RBFOX2, CPNE5, CACHD1, ADCY8, RYR3, RARB, TNRC6C, RFTN1, CSMD2, BCL9, GRIA3, CTTNBP2, NCKAP5, EPHB1, DAB2IP, ADGRL3, SEMA6C, EML6, RALYL, DSCAM, NSG2, DGKB, PCLO, GRM4, FRMD5, MAPK6, XKR7, KALRN, LHFPL4, PBX3, OPRL1, CHRM2, PCBP4, FURIN, PLPPR5, PCDH11X, FRMD3, ANO8, HSP90AA1, KLHL25, EPHA6, TMEFF2, CNTNAP2, PDE3A, EPHA5, CDH6, UNC5D, KIF5A, DAB1, FSTL4, SLC8A1, EFNA3, CDH11, GRIN2D, GRIN2A, GRM5, RIMBP2, OPCML, FAIM2, CACNA1D, ZFHX4, TRPC5, PCDH1, CNTNAP5, PPARGC1A, NHS, KCNAB1, CHD3, NELL1, COL14A1, TRPM3, TNS1, CHD9, ZEB2, LRP1B, SDK2, B3GALT1, CSMD1, GAD1, EPHA7, TLN2, PTPRG, GRIN3B, NECAB1, PTK2, CNTN3, SPOCK2, TNFRSF21, CDH12, PBX1, PLCH1, NSF, VSTM2L, DDHD1, MAP1B, GFRA2, MAGI2, MPP3, NAV1, GABRA3, CDH18, TENM2, TCF20, XYLT1, MPPED2, GRIA2

Column: ppat.1009665.s008.xlsx-每个群高表达基因-GABA2
Caption: as well as the top five expressed genes in each group (Fig 2B and **S2 Table**)  Potential subtype-specific marker genes for each of the 35 clusters.(XLSX)  Click here for additional data file
Genes (244): POU2F2, CLSTN3, RIMBP2, MSI2, TANC1, EEF1A1, NHS, ECE2, SCN2A, DOC2B, PBX3, FSTL5, SCG2, ADCY3, CNTNAP5, LRRN2, LDB2, SMARCA4, CACNA2D1, B3GALT1, NPNT, GRIN1, SLC5A7, NAV1, CDH10, CDH20, CPNE2, NTRK3, EVI5L, PKNOX2, FNDC3B, GRM5, SPOCK2, CA10, DCC, FAM131B, CTBP2, RHBDL1, HCN4, IQSEC1, GABRA3, ADAMTS2, BEGAIN, CHGA, SH3GLB2, EPHB3, ADCY5, FSCN1, KIF5A, THSD7B, GRIA3, ZFHX3, BCR, FGF12, GUCY1A2, FKBP5, UNC5D, OPRL1, KCNC2, LINGO1, SLC1A1, RNF31, NSF, MPP3, ANKRD13B, RFTN1, STMN4, MAST2, GRIA1, NPAS3, NRP2, CDH8, MGAT5B, TMTC1, CACNA1D, TNRC6C, RALYL, GRIK3, KDM6B, OPCML, RAPGEF6, DNAAF9, TRPM5, PKIG, PRKG1, STEAP2, DIP2C, PDE1C, GALNT14, DSCAM, PRKCG, ZFHX4, CDH11, SEMA6C, FRMD5, RCAN3, KIRREL1, GLRA2, ARHGEF4, PDZD4, PRKAR1B, CACNA2D3, FAM184B, GPHN, SDK1, MCF2L2, SH3BP5L, TNS1, EPB41L2, NFASC, GRIP1, VSTM2L, ONECUT2, SLC16A3, KLC4, SEMA6D, PLEKHA5, PTPRM, CACNA1E, NXPH1, CIT, NCAM1, FMNL2, SLC24A3, DGKB, KLHDC8B, SVIL, RAB3A, ANKRD26, CHD5, BRINP3, CNTN2, PTPRN2, DPP10, MAP2, AFF2, SLC12A1, IGSF9B, BAIAP3, LHFPL4, PLPPR4, ERC2, NSG2, KCNB1, GRIK2, EFNA3, DENND4A, LRFN5, CDH4, CTNND2, NAV2, ELFN2, PCDH17, COL14A1, RUFY3, MAGI3, GRIA4, DNER, MAP1B, AOPEP, EPS8, HERC2, KCNN3, NPTXR, TOPAZ1, LRP1B, AZIN1, CLASP1, MAGI1, EML6, PLXNA2, TUBA1B, CELSR3, MAGI2, CDH18, DUSP10, TRPC5, UNC79, RAB6B, PCDHAC2, FSTL4, NCAM2, CACNG3, PTPRG, ACSL6, DTNA, NOVA1, RYR1, TMSB10, GJD2, PDE5A, SORCS3, PCDH1, GRIN2D, DYNC1I1, TRHDE, GAD2, CNTNAP2, ST6GALNAC5, PDE9A, TTC27, DCLK1, VWA5B1, KIAA1549L, EPHA6, WHRN, CSMD1, HIPK1, FAIM2, DOCK11, GAD1, ENTREP2, SLC37A1, NTRK2, RYR3, TNC, GRIA2, CACNA1B, ARRB1, EPHB2, KIF21B, XYLT1, RIMS2, SLC2A3, FAM20C, ADCYAP1R1, CHRM2, ADGRA3, INPP4B, FAM169A, ARHGAP39, KCNQ2, KALRN, TUBA1A, CAMK2G, ARID1B, SSBP2, SDK2, PDE4D, WNK2, PLXNA1, SLC27A6, EEF2, MAP1S

Column: ppat.1009665.s008.xlsx-每个群高表达基因-GABA3
Caption: as well as the top five expressed genes in each group (Fig 2B and **S2 Table**)  Potential subtype-specific marker genes for each of the 35 clusters.(XLSX)  Click here for additional data file
Genes (229): PLXNA1, GABRG3, ATP2B1, DHRSX, ZEB1, PPARGC1A, KIF5A, IQSEC3, SKI, R3HDM2, KAT6B, DAPK1, FAIM2, GRM8, GRIA1, DRP2, RYR3, PPP1R16B, GABRA2, BRINP3, PTPRG, NPNT, FRMD3, SLCO1C1, HOMER1, CACNA1D, THSD7B, SNX14, VSTM2L, NHS, CABP7, FAM184A, KCNK2, TNFRSF21, BSN, CELF5, EMID1, DGKH, VLDLR, GABRA3, PSD, NRCAM, NOS1AP, UNC5D, ATP11B, SATB1, KCND3, HCN4, NTRK3, DGKB, GAD2, CTTNBP2, OPCML, CPNE8, TNKS, STEAP2, KCNN3, GRIN2D, CHRM2, MPPED1, MLLT3, DSCAM, PITPNM3, MAGI3, RFTN1, DPP10, CADPS2, GRM4, EPHA8, CDH11, KLHDC8B, STXBP5, BACH2, ADCY8, CSMD1, MAP2, CACNA1E, BEGAIN, GRM5, GRID1, BCL11A, CTBP2, DOC2B, ZMIZ2, NEXMIF, STXBP4, LINGO1, MPP3, PHACTR3, ST18, DOCK3, KCNMA1, GABRB2, PCLO, GRIK2, NCAN, EVI5L, GUCY1A2, DENND1B, KALRN, EPHA3, PTPRM, SH3RF3, LRRC7, CDH18, SLC6A1, GRIA3, PTPRO, TRHDE, SH3BP5, DLG2, CNTNAP2, DGKD, ADCY1, TFAP2A, GRIP1, EPHB2, RYR2, TAFA2, LHFPL4, CACNA1G, ZMAT4, GLRB, ADGRL3, ANK3, IL1RAPL2, CIT, EPHA5, EPHA6, SIK2, KIAA1549L, GAD1, NRP2, TCF20, CAMK2B, SLC8A1, ENTREP2, FRY, LRRN2, LRRC75B, TRIM9, MYO10, NELL1, RARB, ZFPM2, IGSF9B, ARL15, LINGO3, TENM2, SEMA6A, MAP7D1, STT3B, ADCY6, CAMK2G, KAZN, WHRN, FURIN, DAB1, CHN1, CNTN3, CALN1, CSMD3, TNS1, MAP1B, MEF2C, PBX1, TMEFF2, SYT1, ARHGAP12, CNTNAP4, MPPED2, KCNT1, EML6, SIPA1L1, MGAT4A, CHD5, CACNA2D3, BCL9, ADCYAP1R1, TOPAZ1, NCAM2, KIF21B, TLN2, UTRN, MGAT5B, GRIN3B, GRIA2, RBFOX2, ADCY5, PKIG, CACNB3, ATP6V1B2, KIRREL1, GRIN1, CACNG3, PLPPR4, ROBO2, PARP6, MAGI2, PLEKHA5, KCNJ3, NPY2R, DNER, PTPRE, SDK1, NECAB1, GUCY1B1, EPHA7, CDH6, NECAB2, SOX5, MAPK6, PLCH1, NCKAP5, ARRB1, GFRA2, MID2, PDE4DIP, EFNA3, SPOCK2, FSTL4, ADGRL2, FGF12, LRRN3, PCDH1, RBFOX3, CTNND2, GRIK3, ADAMTSL3

Column: ppat.1009665.s008.xlsx-每个群高表达基因-GABA4
Caption: as well as the top five expressed genes in each group (Fig 2B and **S2 Table**)  Potential subtype-specific marker genes for each of the 35 clusters.(XLSX)  Click here for additional data file
Genes (233): EML6, ADCY8, SYN3, NRCAM, RALYL, PCBP4, NSF, KCND2, OSBPL6, STXBP5, CSMD3, LRRTM1, TFAP2A, GRM8, ADGRL2, CLSTN1, KLHDC8B, DGKH, LINGO1, SIK2, CABP7, FAM184A, ZMAT4, CDH18, RFTN1, PRKG1, TRPC5, KCNAB1, SH3GL2, GUCY1A2, LRRTM4, PCDH10, KNDC1, IGSF9B, GABRA3, CACNA1G, CHD5, PKP4, RCAN3, ADCY1, SLC8A1, ATP2A2, GRM5, CDH10, TMEFF2, CACNA2D3, NWD2, TNC, IL1RAPL1, TLN2, MSI2, PRKAR1B, PDE4DIP, GRIA2, PLPPR5, CTNND2, PCDH7, NECAB1, SH3BP5, PLCH1, ELFN2, MCF2, UNC5D, RNF157, CACNA1D, GPHN, NOS1AP, GRM4, LHFPL4, GRIN2D, ZEB2, TAFA2, TMEM132C, CDH4, LNX1, DYNC1I1, ADCY6, TRPM3, MYO10, BCL11B, UBASH3B, FAM131B, PPARGC1A, ADGRA3, DSCAM, MAP1B, GALNT18, TNFRSF21, DLG2, THSD7B, NOVA1, RIMBP2, SNX14, CNTNAP5, CACNA1A, FAM13B, EPHA7, DAB2IP, PDE3A, CHRM2, MPP3, MTCL1, MAGI2, KIRREL1, NTRK3, DHRSX, ALK, CHD3, GRIA3, KCNT1, GRIA4, TCF20, DPP6, NCAM2, STT3B, NAV1, SYT1, SPTBN4, EMID1, STEAP2, KCNMA1, EPHA8, MYH10, GALNT14, SDK2, NTSR1, DACH1, XKR7, IQSEC1, FSTL5, MICU3, CALN1, DGKB, FRMD5, SORCS2, EPHA5, SULF2, CNTN3, CSMD1, COL14A1, GALNT2, FAIM2, NCKAP5, RYR2, ARRB1, RNF31, RARB, MGAT5B, LINGO3, SMARCA4, RYR3, NHS, PLXNA1, GRIA1, KIF5A, CDH6, VLDLR, NXPH1, BRINP3, TRIM9, XYLT1, GABRR2, GRIP1, GRIK3, CADPS2, ARHGAP12, EPHB1, CNTNAP2, NTM, CACNG3, LMO4, DAG1, TNRC6C, EPHA3, GRIN2A, PRSS12, FRMD3, UTRN, GABRG2, INPP4B, NEGR1, TNS1, RHBDL1, CPNE5, EDIL3, PRR36, CACHD1, DST, ATP6V1B2, FGF12, EFNA3, ST6GALNAC5, GABRA1, DDHD1, GRIN3B, MAPK6, ACSL6, PTPRG, CNTNAP4, SH3BP5L, GRIN1, BEGAIN, SLC6A1, STXBP4, MC5R, FGF11, HS3ST1, ABCA2, ANO8, MID2, PLPPR4, SRCIN1, OPCML, PCDH1, RLF, PCLO, ACAP3, ANKRD10, GFRA2, OPRL1, PLEKHA5, PDE10A, MAGI3, FOXP4, DLGAP1, DRP2, NPY2R, NCAM1, GAD1, DOC2B, B3GALT1, ARID1B, GAD2

Column: ppat.1009665.s008.xlsx-每个群高表达基因-GABA5
Caption: as well as the top five expressed genes in each group (Fig 2B and **S2 Table**)  Potential subtype-specific marker genes for each of the 35 clusters.(XLSX)  Click here for additional data file
Genes (332): NRCAM, TLN2, SNX14, MGAT5B, SCN2A, UNC79, AUTS2, PTCHD1, PLPPR5, ABLIM3, SULF2, EPHB3, NHS, VWA5B1, KCND2, INF2, JPH1, DDX5, HOMER1, PBX3, GRIN1, GRIA2, CACNG3, FRY, SNRK, PRKD1, CHL1, RIN2, DUSP10, CACNA1G, KIF1A, ADCY6, GABRR2, TRIM9, RND2, CAMKK2, PANK2, SSBP3, PPP2R5A, REEP5, GAD2, OPRM1, MAP6, VSTM2L, SEMA6C, DSCAM, CD9, GABRD, SLK, PRSS12, NBEA, PKIG, SIPA1L1, ELMO1, SYBU, PTPRG, LDB2, DENND4A, DGKB, BEGAIN, EML6, NDST4, RAB3A, GLG1, PTK2, GPHN, SHC1, TAFA5, KCNB1, DPY19L3, ADCYAP1R1, PCSK2, CTTNBP2, PPP1R14B, TMEM132C, DENND5A, LINGO3, GABRB2, CAMK2G, TNFRSF21, PIAS1, ATP2C1, SLC37A1, RAB26, MYO6, GRM5, RALGPS2, TANC2, TRHDE, CACNA1B, SHANK2, TLE5, EPS8, KIF5A, CDH4, RIMS2, SSBP2, SH3BP5, PDE2A, GUCY1A2, KCNAB1, DTNA, GRK5, KALRN, ARHGEF4, SLC5A7, DACH1, TAOK3, KCNT1, BCL11A, DPP10, RNF13, SLC25A22, GAD1, ZEB2, RAB6B, SIX3, RBMS3, RALYL, SLC12A1, MLLT3, KLHL5, SPTBN1, FKBP5, STMN4, GRIN2D, PBX1, KCNN3, COL14A1, PPP3CC, PTPRN2, EFNA3, KCNQ3, NPDC1, DGKZ, TOPAZ1, EPHA4, MAPK8IP1, ZNF385C, CACNB3, CPNE2, SLC24A3, TVP23A, MPPED1, ALK, DIP2C, FGF11, NAV1, TANC1, CAMK2B, PLPPR4, TRIM2, PPP2R2C, STXBP4, ADCY8, ZNF536, BCR, LRP1B, DLG2, CIT, TUBA1B, SRCIN1, ADCY3, GRK3, LRRN2, NHERF2, RGS3, TMEM132D, AOPEP, PRKCG, MC5R, DAPK1, STRN, PKP4, SPOP, CALN1, GPRIN1, RNF19A, FGL2, RASGRF1, AK5, CADPS2, NTSR1, ARRB1, PDE5A, PDE1C, ADCY2, SLC2A3, ZMIZ2, CELSR3, RAPGEF4, MAST2, R3HDM1, KCNK2, ATP2A2, PARP6, LRRC7, MPPED2, ARID1B, PHACTR3, NEURL1, GPC6, CCM2L, STEAP2, HCN4, ELMO2, SLC27A6, PSD, KCNQ2, OPRL1, BCL11B, KLHDC8B, RFTN1, DCLK1, MTA1, SYT14, SOS1, CERS6, GABRA5, TOX, PCDHAC2, CACNA1E, GOLGA3, EML5, SKIL, PTPRN, FAM184B, IGSF9B, RYR3, GABRB3, CPNE5, LIMCH1, MAP1S, MAP4, MYO10, NRP2, GRM4, ENTREP2, CDH18, AGRN, LRFN5, GABRA2, PDZRN4, SLC12A6, CRACDL, KCNJ3, SLC24A2, CHGA, SLC1A3, SLC39A12, NWD2, MAP4K4, NOS1AP, ADD3, ADAM17, KIRREL1, MYH10, GABRA1, PCLO, ZMYM2, SPOCK2, FRMPD4, PDZD4, MGAT4A, DYNC1I1, ANO3, ADAP1, HDAC4, SNAP91, CPT1A, TMEM108, HIP1, NCKAP5, KIAA1217, ADCY5, CLSTN3, PLXNA2, CRTC1, SEZ6, SPON1, SAMD4A, PRKG1, SLC4A10, CTNND2, RAB37, FURIN, KAZN, ARPP21, BAIAP2, PDE9A, AKAP9, DOCK3, GRIA1, ARHGAP44, MAGI1, CNTNAP5, DRP2, CNTNAP2, PPP3CA, TRPC5, GOLGB1, NAV2, GLRA2, SLC18A2, EEF1A1, NTRK2, LHFPL4, NTRK3, MCF2L2, PLEKHA5, SCAPER, ANKRD13B, RAVER2, STX1A, ARHGDIG, MADD, DGKI, XKR7, MAP2, WHRN, AFF2, RIC1, ARHGEF2, PICALM, CACNA2D1, ZMYND8, MPRIP, POU2F2, NCAN, KCNIP4, CAMK2A, SEMA6D

Column: ppat.1009665.s008.xlsx-每个群高表达基因-GABA6
Caption: as well as the top five expressed genes in each group (Fig 2B and **S2 Table**)  Potential subtype-specific marker genes for each of the 35 clusters.(XLSX)  Click here for additional data file
Genes (306): PPFIBP2, PLXND1, GRIA4, GRM5, GRIA2, GRIK2, CAMK2G, PI4KA, TAOK3, PDE3A, PTPRG, GRIN2D, FSCN1, PIP4P2, LDB2, ATP5MC3, KCNAB1, GRIA1, STMN4, DDHD1, ATP6V0C, TNC, NSG2, CADM1, TRPC4, FOXP2, FRMD5, ZUP1, KCNIP4, SH3GL2, EPHB4, RPS6KA2, ATP11A, WNK2, IGSF9B, NAV1, STXBP4, RAPH1, TRIM62, GDAP1L1, ZFHX4, UTRN, LIN7A, NRIP2, MAP1B, RYR3, ERC2, DLG2, PLPPR4, GLRA2, TRHDE, WDR11, CASKIN2, TRPM3, PPFIA4, SNTG1, CABLES2, CADPS, GRIN3B, PRUNE2, EPHB3, SRPK1, KCNH7, KIF21B, CTBP2, COL14A1, MPP3, CACNA1A, DUSP8, FAIM2, KCNQ2, KAZN, GALNT14, FAM131B, SLC24A2, UNC13C, MSI2, SLC6A1, PFKFB4, ABCC5, SEMA5A, FGF11, MGAT5B, HS3ST3B1, DOCK11, PBX1, PCDH9, SYBU, ZFHX3, ATP6V0A1, MAP4, ZFYVE9, KLHDC8B, SRCIN1, NBEAL1, NCAN, PLXNA1, SLC9A7, B3GAT1, EDIL3, ADCY8, PRKCG, ATP11B, CUX2, GUCY1B1, SYN3, CSMD3, SH3BP5, CACNA1G, TRAF4, TRIM2, IL1RAPL1, KIAA1217, ARHGEF9, DAAM1, COX4I1, ANKS1A, KCNT1, EPHA3, EMID1, KCNC2, EPHA5, LRP1B, KIAA1549L, HCN4, PBX3, PRSS12, DUSP10, PLEKHA5, FSTL5, FAM184A, CBLB, MADD, CAMK2B, AZIN1, LMO4, CDH6, ABCG4, LRRC4, GFRA4, INPP4B, CACNG3, GRIP1, PITPNM3, ZNF609, MAPK6, ADCY1, CDH10, CPNE5, TAFA2, RHBDL1, FREM2, DPP10, HS3ST3A1, PCDH1, ZFPM2, TSPAN18, BCL11B, CPNE2, CDH12, DGKB, GAD2, KLHL13, BCL11A, ST18, NPY2R, CACHD1, KIF5A, SH3KBP1, SORCS3, NACAD, NNT, ZNF385C, PPP1R9A, BCR, NSF, ARHGAP5, ARHGEF10L, RNF19A, PPARGC1A, CABP7, ARVCF, PCBP3, EML5, AFDN, SOX5, MAGI1, SEMA4F, SLC1A1, HS3ST1, NRP2, GAD1, NYAP2, ITGB5, EPHB2, SRGAP3, STX1B, SCG2, BSN, PCBP4, SLC8A1, KCNJ3, GPHN, CACNA1D, CSMD2, GABRA3, FGF12, GJD2, FRMD3, BRINP3, MAP1S, NHS, UNC5D, SMARCA4, FSTL4, UBC, HSP90AA1, NOS1AP, MAGI3, THSD7B, CNTNAP5, KCNMA1, DHRSX, ZMAT4, ESYT2, ADAP1, LDB1, PTK2, EVI5L, RIMBP2, UNC79, SDK2, NEK1, LINGO1, EXT1, DENND4A, ANO8, NTM, CDH4, CACNA2D3, FCGBP, ADAMTSL3, KLHL4, RNF10, NPNT, TNS1, NXPH1, NECTIN1, CTNND2, CIT, RARB, CSMD1, SEMA6D, EML6, NCAM1, ADGRA3, DCLK1, RFTN1, RALYL, NELL1, PTPRE, GRM4, TMEM132C, CDH18, VSTM2L, CACNA1B, GBF1, CLIP1, GFRA2, ATP2A2, DSCAM, EEF1A1, SYT1, ARRB1, MAGI2, LRFN5, ENTREP2, CNTNAP2, MYO6, ARHGEF28, PCDH10, WASF3, UNC119, MID2, MPPED2, CNTNAP4, KALRN, TIAM1, EPHB1, LRRN3, DBN1, FAT1, PDE8B, OPCML, ADCY6, FAM169A, EPHA8, NWD2, GPC6, SLC37A1, RAB37, IQSEC3, GUCY1A2, TOPAZ1, PACS1, SIK2

Column: ppat.1009665.s008.xlsx-每个群高表达基因-GABA7
Caption: as well as the top five expressed genes in each group (Fig 2B and **S2 Table**)  Potential subtype-specific marker genes for each of the 35 clusters.(XLSX)  Click here for additional data file
Genes (208): BCR, PDE3A, SLC6A1, TANC1, UNC5D, FSTL5, CACNA1D, NRP2, ABLIM3, GABRA1, GRK6, ANKRD10, GAS2L1, SH3GLB2, BCL11B, SYNE1, EPHA6, RBMS3, SMARCD3, UNC13A, STMN4, TRAF4, ACSL6, TRIM9, FAIM2, HMBOX1, NRCAM, HNRNPL, DCC, FAM131B, PRKCA, ZHX2, OPRL1, ANKRD26, KDM6B, PRKCG, EPHA7, TOX, CTNND2, GLRA2, XKR7, PLXNA1, SRGAP3, PLEKHA5, CHRM2, PRUNE2, JADE2, LRP1B, GRIN2A, FARP1, ZEB2, LRRTM1, CACNA1B, GAD1, CIT, GRM5, CDK17, GRIA4, YPEL1, THSD7B, CPNE8, NOVA1, LRRN2, CNTNAP5, ZFHX3, NXPH1, CACNG3, USP43, GRIA1, DOCK11, EP400, KCNQ2, OGT, NEK11, CNTN3, MPP3, GAD2, EFNA3, FREM2, EML5, CDH11, SEMA4F, HOMER1, TOPAZ1, TCF20, KCNN3, ZNF536, PLEKHA7, SORCS1, RHBDL1, RNF31, KLHL25, SAMD12, SLC24A3, ZBTB20, TMEM65, COL14A1, SLC1A1, SNTG1, PRRT3, CSMD1, GRIN2D, RAB3A, BEGAIN, RALGAPA2, MAGI3, TNC, ADCY3, BMPR1B, FAM20C, SYTL5, GRIN3B, UTRN, ANKS1A, CTBP2, HSPA4, TMEFF2, EPHB3, ST7, RNF157, DUSP8, SOX6, KIAA1217, DSCAML1, DAB2IP, GRIA3, GRIA2, SYT1, CNTNAP4, KDM6A, CADPS, MAPK8IP1, NCAN, PLXNA2, EXOC3, SEZ6, NCAM1, GRIP1, PAK5, PCDHA8, EPB41L2, WDR7, MIA3, RBM25, SHC1, TMTC1, NWD2, DENND5A, FSCN1, DIP2A, SNX4, NFIB, MAGI2, SEMA5A, LHX6, MAN1C1, NHSL2, TTC9B, SLC8A1, MPPED1, DBN1, GPATCH8, TAOK3, CHGA, HS3ST1, TTC27, NTRK2, SRCIN1, IQSEC1, FAM184A, LHFPL4, TLCD3B, DOC2B, ZNF385C, PTPRN2, KIRREL1, GRIN1, ECE2, XYLT1, MGAT5B, RIMBP2, RPS6KA5, DTNA, CACNA1A, TRHDE, PKNOX2, KALRN, DUSP10, MCF2L2, MAST2, SLC37A1, ABI1, ADCY8, NECAB1, ADGRL2, ARHGEF4, DSCAM, GALNT2, SETBP1, EML6, GRIK3, KLC4, CARMIL1, TVP23A, MAP1S, CASK, ADAP1, NPNT

Column: ppat.1009665.s008.xlsx-每个群高表达基因-GABA8
Caption: as well as the top five expressed genes in each group (Fig 2B and **S2 Table**)  Potential subtype-specific marker genes for each of the 35 clusters.(XLSX)  Click here for additional data file
Genes (171): MAST2, CAMK2G, CADPS, ONECUT2, UNC5C, ACVR2B, DUSP8, GRIP1, DOCK10, MDGA1, HNRNPC, MEGF11, OSBPL6, ELFN2, FARP1, HERC1, HIP1R, KIF3C, VLDLR, MPPED2, CTTNBP2, USP36, SRGAP3, DLG1, PLCH1, COL14A1, BAZ2B, ARHGAP26, NEGR1, STT3B, GNAZ, SYT1, DLL4, PDE3A, PACS1, TFAP2A, RYR1, PTPRG, IL1RAPL1, PCDH11X, KCNIP4, KIF21B, RIMBP2, SH3BP5, SEZ6, NFASC, MAGI3, KCNC2, STEAP2, GRIN2A, SH3RF3, C2CD5, LINGO3, HCN4, CALN1, ZFPM2, GALNT14, FSTL5, IPO13, DIP2C, PLPPR4, STMN4, NXPH1, ITGB5, PPP1R9A, LSAMP, DAZAP1, MID2, KCND3, CPNE8, IP6K2, SF3B1, TJP1, CORO2B, TNRC18, CHD7, TRPM5, KCNMA1, CACNA1A, MAGI2, RBFOX2, ABLIM3, SPON1, TP53I11, HOMER3, CDK17, RCAN3, AUTS2, FAM184B, DGKB, BEGAIN, GABRD, CARMIL1, ZMAT4, FAT4, IQSEC3, DOC2B, ASH1L, EML6, GRIA3, RRAGD, WHRN, PRKAR1B, ADCY8, ACAP2, DACH1, TMTC2, NCKAP5, KLC4, LRP1, BCR, SEMA6D, SYNE1, RYR3, CACNA2D3, RASGRF1, GNA11, SIPA1L2, SLC6A6, PBX3, DSCAML1, BACH2, SHANK2, GAD2, PRC1, GJD2, CTBP2, GNAO1, PCDHAC2, PCSK2, SPTBN4, FHIP1A, CHL1, PHACTR3, TOPAZ1, TNC, LRP1B, CACNA1D, NFIB, DAB1, MEF2A, SRPK1, CACNG3, FRMD5, SLC6A1, GAD1, ANKRD50, PCDHGC5, DPP6, DLG2, MYO3B, FAM131B, RGS3, GRIK3, CTNND2, CSMD3, BRINP1, CNTNAP4, AFF2, RBMS3, CACNA1B, ZNF385C, STRBP, EXT1, DCLK2, ZBTB20, ANO8, EPHA3, CDH11, GPC3, FNBP1

Column: ppat.1009665.s008.xlsx-每个群高表达基因-GABA9
Caption: as well as the top five expressed genes in each group (Fig 2B and **S2 Table**)  Potential subtype-specific marker genes for each of the 35 clusters.(XLSX)  Click here for additional data file
Genes (258): SETBP1, PFKFB4, CDH11, AKT3, FURIN, DGKB, TSPAN18, TLCD3B, TMEM132C, ANO4, SPTAN1, DNER, KALRN, UNC5D, SORL1, DENND4A, MAN1C1, GALNT17, OPCML, MGAT5B, GRIN2A, FAM20C, BEGAIN, PKNOX2, ATP2A2, GABRR2, SLC8A1, UBC, FGL2, FREM2, BRINP3, NSG2, OGDH, CNTNAP2, TMEM240, SPOCK2, TRAF4, INPP4B, MID2, MYO10, DOCK3, SSBP2, ST6GALNAC3, PEDS1, ZNF385C, NSF, TRIM9, XYLT1, GAD1, RARB, CSMD1, FAIM2, CDH12, NCAM1, NHS, ADAMTSL3, CSMD3, UQCRH, RBFOX3, NOS1AP, PKP4, GXYLT2, KLHL25, GRIA1, TNS1, DPY19L3, EDIL3, PLCH1, CDH4, PDE3A, TAOK3, RIMS2, NECAB2, SMAP2, KAT6B, LHFPL4, ADK, PCDH7, ADCY6, OSBPL5, RYR3, SRCIN1, MAPK6, RALGAPA2, CADM1, MAGI3, NRCAM, SAMD12, SEMA6D, GALNT2, CACNG7, TCF20, SCAF11, NXPH1, FAM184A, IGSF9B, CHRM2, EPHA8, STEAP2, DLGAP1, BAALC, KCNMA1, SLC6A1, PCDH18, ELFN2, CACNA2D3, CHRNA2, PTPRG, TTC28, MEGF11, WNK2, ADGRA3, TANC2, CTTNBP2, GLRA2, PLXNA2, CHRM4, MAP1B, FAM131B, CACNG3, TRPM3, MAP7D2, VSTM2L, MSI2, CDH20, NCKAP5, PLPPR5, NBEA, ECEL1, SPEN, EPHB1, DOC2B, FGF12, NRP2, B3GALT1, KCNAB1, LIMCH1, MAP1S, CNTNAP5, NTM, ZNF536, NLGN4X, ZEB2, GAD2, PEAK1, B3GAT1, ACAP3, RNF31, GRIA3, EHBP1, NECTIN1, SH3RF3, ARFGEF1, TENM2, NTRK3, DOCK11, SORCS2, DDHD1, DPP10, KLHL4, MPP3, CCSER1, SLC18A2, ABLIM3, ADGRL2, CACNA1D, CALN1, GRIA4, SMARCA4, TRPM7, GABRA3, SEMA4F, FRMD5, ABCC5, ADCY8, PACS1, VDAC1, TRPC4, MAP2, EPHB3, DHRSX, DMXL2, PCSK2, MAGI2, STXBP5, CPNE5, MGAT5, ARHGAP12, EML6, CABP7, GPC6, GLI3, SULF2, TNRC6C, PTPRE, CDK17, TNFRSF21, PLEKHA5, AGL, SPOCK3, SLC37A1, GPHN, FGF11, ZFPM2, CSMD2, TRPC5, SNTG1, PCBP4, GRIN3B, KCNQ2, FTH1, GNAZ, LRP1B, KCNB1, PPARGC1A, SDK2, CTNND2, GRIA2, SYT1, IQSEC1, EPHA7, DYSF, GUCY1A2, ZMAT4, PCLO, MYO6, KIAA1549L, FSTL4, NPNT, NFIB, GRIK2, MICU3, HCN4, CNTNAP4, THSD7B, SH3BP5, CTBP2, FRY, PKIG, KIF5A, GABRB3, PCDH11X, PRC1, EPHA5, PTPRO, RGS3, EPB41L2, SPTBN4, FSTL5, EPHA6, DBN1, DSCAM, MCF2, ADGRB2, DAB1, FAM169A, HS3ST1, GPRIN3

Column: ppat.1009665.s008.xlsx-每个群高表达基因-GABA10
Caption: as well as the top five expressed genes in each group (Fig 2B and **S2 Table**)  Potential subtype-specific marker genes for each of the 35 clusters.(XLSX)  Click here for additional data file
Genes (373): CORO7, MMP17, PLCL2, ADCY1, CACNA1E, MTSS1, MAML2, NFASC, CAMKV, PRKCD, SPECC1, ATP5MC3, CNKSR2, KLHL13, RYR3, WHRN, UBC, SLITRK3, KIF5A, CA8, HCN4, CABLES2, MGAT2, EML5, ITGAV, MID1, ARHGEF28, SLC4A10, TMEFF2, SAFB2, GUCY1A2, SLC9A7, KIAA1549L, PPP3CC, NYAP2, PLEKHG1, SNRK, SFMBT2, LMO7, PDE4D, DLG2, GALNT14, MSI2, RPS6KA5, ZUP1, HIP1, SLCO1C1, NUAK1, DCLK2, SPOCK2, CLU, TNRC18, CPNE5, STK17A, ACSL6, PHKB, ATG16L1, STARD13, PRMT8, KNDC1, LGI3, TAS1R2, PPP1R1B, HNRNPUL2, TOM1, NPTXR, OSBPL5, CRMP1, FGF11, EPB41L4B, HERC1, DAB1, SETD2, TNC, FRMD5, MT-ND1, TMEM132C, ST3GAL2, PTPRM, SRGAP3, RASAL2, HDAC4, NNT, STRN, GABARAPL1, MYH10, TOPAZ1, PDZD4, MYO18A, GPC6, UBE2O, LIMCH1, RALGPS2, AZIN1, TRPM5, ZNF385C, SCAPER, OPN3, PKIG, LRBA, RFTN2, SLC1A3, OSBPL6, ARHGEF10L, STAC, ESRRB, MAP1B, CHD5, GABRA3, FGF18, EPB41, TP53BP2, PCDHGA2, SLC12A1, GABRA4, CACNG1, PDE8A, ITGAM, GARRE1, MLLT6, ANKRD10, NCF4, PEX5L, JAG2, ZRANB3, RYR1, VLDLR, SRPK1, RAB11FIP5, BEGAIN, DAAM1, ANO8, STK32C, ESYT2, PRC1, TECR, AHR, PIK3R1, DPP10, CPNE8, ARMH4, MPPED1, CASQ2, EPHB2, PPP1R16B, CHN1, NACAD, CPEB2, DIP2C, MAP7D2, SH3GL3, SPTBN1, PLCB4, DYNC1I1, EEF1A1, ARL4A, PLXND1, FAM169A, CADPS, CSDE1, KCNMA1, ARHGAP20, GRIA1, PDE10A, CNTN2, RALGAPA2, IDH2, GALNT17, CACNG7, CTTNBP2, STARD9, ARID1B, SFMBT1, B3GALT1, NWD2, OXCT1, EPS8, PCDH17, BACH2, ELMO1, PCM1, CDKL5, STMN4, TACC1, PTK2, PPP3CA, HSP90AA1, CACNB4, GRIA2, FKBP5, GRIA3, SLC5A7, PITPNM2, TMEM132D, PPP1R9A, SLC6A8, MYL9, PODXL2, CDC14A, ARHGAP44, RAB26, CUX2, SYK, GAD1, CPLX1, ST6GALNAC5, HPCAL1, ANO4, LMBR1, INPP4A, FRAS1, HSPA4, COX4I1, DTNA, CDH11, SRPK2, TP53BP1, ATP2A2, RGS3, DST, BCL11A, DHRSX, NBEA, DYSF, GRIN2A, SVIL, PRKCG, CNST, NAV1, PFKFB4, GRAMD1B, PDE4DIP, CTNND2, AGAP1, CYTH1, CDC123, PRICKLE2, SPTAN1, ULK1, DACH1, CACNA1D, EPB41L2, PBX1, MYH9, CREBRF, HS3ST1, EBF1, INF2, GRAMD2A, HNRNPLL, NCAM1, FOXP4, USP43, FGD3, SHANK2, FHIP1A, FAM217B, DNER, ADD3, CCDC88A, TMTC1, SCFD2, PLPPR4, PDE3A, ST8SIA2, GRB10, MAP7D1, BTBD10, SYT7, KCNB1, SH3GLB2, CLASP1, TFAP2A, RIMS4, MEF2A, DAZAP1, SLC8A1, FURIN, KCNAB1, DCLK1, MCF2, CHGA, SCN2A, PRKG1, ARFGEF1, CEP85, DSCAML1, ARL15, SPAG9, LRRC7, DGKH, RASSF5, TANC1, MYO1G, UBASH3B, LCORL, MEF2C, PLEKHA5, ADCYAP1R1, WNK2, ZFYVE9, SEMA4G, TAOK3, BMP2K, GAD2, HOMER3, OSBP2, SH3BP5, SRGAP1, MAP4, IP6K2, MBNL1, ARHGEF9, SLK, ARHGAP12, PRKAR2A, UNC5D, KCNH4, CDK17, SYBU, ADISSP, DGKZ, ATP2B1, ADCY2, GRIK2, SLC38A4, CAMKK2, TUT4, ASH1L, SUGT1, ASAP2, NFYC, GNAI2, UTRN, CAMK2B, ADCY5, CAP1, MPP7, LMAN2L, CNTN3, SYNE1, RAPGEF4, SLC24A3, STRN3, FSCN1, R3HDM1, INPP5A, KLC4, TTC7B, BCL2, CDH4, BAIAP2, HDAC5, FGL2, BAALC, NAV2, ATP2C1, CUX1, ELFN2, NDST4, CACNA2D1, PTPRE, GJD2, HIVEP2, GRAP, PCNX1, ACAP3, PI4KA, TLN2, BCR, PITPNM3, SUCLG2, GNA11
